Gene lists read by software from the paper's tables and supplementary files (Rummagene). Names were converted to human gene symbols, whatever the organism studied; row order is not kept.

Genes (2264): TP53BP2, LNPEP, PHC3, NCAN, SH3PXD2B, HECW1, ANO8, ULK4, CACNA1A, ATXN2, DAP, SSH1, FRYL, MYO9B, WASF3, TRIM28, MAP4K2, RAB3IL1, SCARF1, ZNF638, MARK2, C2CD4C, SOX6, RPS17, PFAS, PUM1, C5AR1, SYMPK, NOM1, ARRB1, SH3BP5L, CROCC, BRD9, RBM15, PPIA, SNW1, PCBP1, TCF12, TRIP12, FGA, ZC3H7B, NHSL1, ZNF800, CCSAP, HACE1, PCDH1, CHD2, TTC28, DIP2B, ATP2B4, RALBP1, CTNNBL1, LZTS3, PREX1, ARFGEF1, XKR7, LAMTOR1, TJAP1, G3BP2, PLP1, NUFIP2, DGKB, HNRNPC, MRTFB, METTL14, FOSL2, IGF2R, ZFP69B, HSPB6, PFKM, CGN, CLASP1, CHORDC1, PSD3, THY1, GRK2, STK32C, DTNA, EIF4G1, PCDHGC3, CRKL, CHGA, JAKMIP1, APP, HMGCR, DDX23, SAMD4A, ARFGEF2, KIFC2, SPIRE1, WAPL, TSC2, MAST2, STK3, BSN, SAMD4B, CAMSAP2, ZSCAN18, EPB41L2, PLCG1, PPFIBP1, FMN2, BEND5, PIKFYVE, TMPO, MARK3, YRDC, TTC9B, PRPF38A, RPRD1B, WDR43, PAFAH1B1, UBE2J1, PPP1R1C, DOCK8, FNBP4, STX1A, SNAP91, MACF1, TMCC2, APBA1, RPS6KA5, G3BP1, HMOX1, SET, TASOR2, ELFN2, PPIG, ATP5IF1, SLC35E1, FBL, ABCA3, AKAP13, NCOA5, POGZ, PTPN12, BRD4, SHANK3, RAB3A, TNR, KIF3A, SUFU, PHYHIPL, SIRPA, SLC4A7, RBM25, FXYD7, UBAP1, SBF1, PSME2, CACNA1B, DBR1, PTPRC, TMEM38A, PHETA1, STXBP5L, RUNDC3A, MTA1, NFATC2IP, GABARAPL2, CTNND1, JPT1, NEFM, YBX1, ARAF, AKAP1, SLC4A10, U2AF2, JPH3, TNIK, PBRM1, SLC38A1, PLEKHA5, CTIF, SAMD8, RELL2, MAPRE1, IRF2BP2, PPP2R5D, CAMK2D, CACNB3, EBAG9, SH3PXD2A, AJUBA, YTHDC1, TACC2, PTPRA, HSPH1, SHARPIN, NAXD, RIN2, RTN4, GJB6, ACLY, EFR3A, NAPG, RGS3, RBBP6, ZNHIT6, TMEM184B, PGAP1, ARHGAP45, CDK14, NMNAT1, WRNIP1, USP6NL, RAD23B, ZMYM4, PNISR, MAP1A, RIN1, CLTC, PJA2, HNRNPM, ZNF462, KNDC1, SLC1A3, CDC37, BNIP3, SNX3, NPEPPS, RUBCN, PRKRA, PRRT3, MAP2, SIPA1L1, EEF2K, AHCTF1, STUB1, ALS2, ATP2B3, SQOR, ANAPC2, IMPA1, SUDS3, ANK1, NFRKB, TBC1D5, NCAM1, TIAM2, USP39, NUCKS1, ZBTB20, MOG, MINK1, CHMP6, MAP3K10, PCM1, PARD3, LARP6, PCF11, SERBP1, ARHGEF12, SYT12, RANBP9, SLC24A3, ZFP36L2, NAV1, VAMP4, ARHGEF2, KAT6B, MLC1, KDM3B, RTN3, DMXL2, SHROOM1, VIPAS39, PDZD2, MBLAC1, PKP2, HDAC2, ARGLU1, NADK2, RSL1D1, ARFGEF3, NCOR2, NOC2L, WWTR1, HMGA1, RHOB, SYNPO, SEMA4D, KCNMA1, TBCK, NUP214, ADAM22, DENND4B, RCSD1, ROCK1, NAPRT, PPME1, KLF13, RTKN, CUL4A, PCDHGB5, SCYL2, SIRT6, SF3B1, AHSG, DNM1L, DOCK5, DLC1, TTC3, BCL2L13, RUFY3, UFD1, GAPVD1, DCP1A, EGFR, RAB11FIP5, C9orf78, SEC61A1, DEPTOR, SGPP1, DDX3X, CRACDL, PSAT1, SPATS2L, ARHGAP15, OGT, RCC1, CAND1, N4BP1, PRKAR2A, CASS4, PTPN13, FRMD8, LRRC47, CCNY, R3HDM2, SNX17, RPS15, LAYN, PPP1R9A, GPRC5B, ARID5B, ADCY2, SPAST, CEND1, H3-4, CLN6, FCHO2, WFS1, SCARF2, TEX28, MARCKS, RAPGEF6, SSB, VTN, HEPACAM, DBNL, DLG5, RLIM, PHLDB1, EPB41L3, SYNGAP1, TPRG1L, SNTB1, LYSMD2, TBC1D14, NUMA1, KMT2D, DOK3, SENP7, OSBPL1A, PEA15, SZRD1, FEZ1, MYO18A, PITPNM2, MFF, USP24, UBXN7, BASP1, CDK16, MYCBP2, JAKMIP3, HNRNPA3, SYTL4, BLTP1, ALDH3A2, MTSS1, SLC60A1, PCDH19, NYAP2, TREX1, SH3GL1, ZHX1, ARAP3, MAP4, SLC4A2, ADSL, GDAP1, DAPK2, ITFG2, HSPA2, ABCC1, CEP41, INPPL1, SORBS2, SPTB, CDH11, CAVIN2, ZZEF1, FAM91A1, TRA2B, CHMP7, CACNG3, FNBP1L, H4C1, CDH20, DGKZ, LMNB2, ABCF1, MEN1, LRCH1, SLC7A2, KIAA0930, PHKA1, MAP2K4, KLHL42, VCPIP1, CCM2, NR2C2, WBP11, PPP3CA, NAB2, USP40, NCF2, PPP1R1A, SRGAP1, ARHGEF4, BCLAF1, NSFL1C, DNM1, MTM1, RNF208, CCDC177, ZNF362, KLF3, MTOR, SRSF10, RAPH1, UBE2O, MLLT1, PSD2, PPIP5K2, CBARP, OGFR, RAF1, ARPC5L, PLCB3, COPS5, MYH9, TBC1D22B, UBA1, WIPF2, CDC42BPA, CCDC92, UNC79, CX3CR1, PANK4, CTTNBP2NL, SPAG9, SP100, PHKA2, FHDC1, TRIM36, CDC42EP1, CLK3, FGD3, STIP1, ARHGAP23, PRR5L, GAS2L1, ASMTL, BAZ1A, PRKCA, ANP32B, ZC3HC1, CALD1, LGALS1, SRSF12, ARHGAP31, CLDN5, DAB2IP, NRBP1, RAB10, TJP1, FMNL1, CTNNB1, GRAP2, PHACTR4, RPP30, NCAPH, PFKFB2, NIPBL, PLXNC1, ATRIP, RAVER1, PITPNM1, EHD3, FNBP1, RHOBTB3, RFTN2, COPB2, CETN2, DYNC1LI2, KCNN3, FAM171A2, ZFR, HRC, ZC3H14, ISCU, PRKCQ, SHD, SLC25A46, EI24, VGLL4, VCL, RNF25, TNS3, MAPK8IP3, WDR77, LENG1, CDK13, MVD, PANK2, SLC20A1, RASGRP2, SAFB2, DIP2A, SUGP2, DYRK1A, RYR2, SMYD3, MICALL1, GAB1, PPM1H, KATNIP, BOD1L1, PTPN1, COBL, GUCY1A1, CCDC149, MLLT11, RUFY2, SRC, SEC62, BRD7, RNPEP, REM2, RBMXL1, ILF3, ANKRD34A, KIAA1549, PIMREG, RBSN, ITPRID2, SORBS1, CIT, SEC24B, PTK2B, MAPRE2, AKAP12, NUCB1, CD276, GIGYF2, ZFYVE21, PEAK1, TP53I11, PPP1R16B, PSMC1, PFKP, EFR3B, OSBPL10, PHRF1, TOMM70, SOX8, KATNA1, RBM12, PDLIM4, PURG, SPTAN1, CLVS2, GTF3C2, RPS2, CAVIN1, RGL2, ESYT1, ARHGEF1, NRCAM, IGSF9B, STK39, SIRT1, CCNYL1, YWHAE, AGAP1, HS1BP3, PGM2, SLC12A4, ZDHHC14, DGKI, OSBPL3, ARHGEF40, HTT, AFF4, KHSRP, DOCK10, SLC4A3, TRIM67, CYRIB, VPS35, MICAL3, APOE, COG3, GRIP2, UBR4, GBF1, SMARCA4, RRBP1, SHANK2, FCHO1, RPL14, HCN1, PLCD3, TBC1D22A, RBM10, ARHGAP18, HSP90AB1, CNPY4, ATP10D, PTK2, GRM5, VDAC1, SUN2, PHF10, LSM14A, SYT11, RBM23, BLNK, SUPT5H, GPR162, ANKLE2, IRAG2, TBC1D24, SLC16A3, PRKCE, GARNL3, MZT2B, SAMSN1, APBB1IP, SLC1A2, KCNA6, ZCCHC24, HNRNPD, NUMBL, CA2, ATP2B2, DLGAP3, CLASRP, TOX4, RPS6KA2, BNIP2, ATN1, MAP3K2, FBXO42, TTC7B, MARK4, ATXN2L, ANKZF1, SORBS3, RMDN3, LARP7, HARS2, HOMER3, ARHGAP32, PRKAB2, CDC42EP2, PSTPIP1, SNRNP70, WDR37, EEPD1, CHD4, UNC5A, MARCKSL1, NKAP, PCBP2, FSD1L, MTA2, CACHD1, DENND2B, NAPB, AHCYL2, HERC1, NDRG2, MAPRE3, BRAF, PRPF38B, PLPPR4, NUP153, CAMLG, ALDOC, PIP4P1, WDCP, TXLNA, PPP1R12A, KDM2A, PTS, EYA3, ARHGEF10, EML4, PIP4K2A, MIDEAS, DR1, HNRNPUL1, CTNND2, TMEM100, CNOT12, TXNRD3, SLC16A7, DBI, RAB9A, SPTBN4, ELAVL1, ARAP1, HNRNPK, KCTD8, FLCN, CCS, SART1, ARID4A, CADM4, EPS15L1, MCM3, PARVA, MTMR12, CDKL5, METTL1, ARHGEF11, CCDC43, ZRANB2, EPN1, ANLN, PLCL2, TOM1L2, ANKS1B, STX12, WASL, HPRT1, HMBOX1, CADPS, TRIM9, HDGFL2, LIN52, PPA2, CCDC88A, MICAL1, LRFN4, TFEB, DFFA, LINGO1, MTMR3, NPDC1, CLEC2L, DPYSL4, VGF, CAP1, HEATR5A, ARHGAP35, THSD1, PTPN21, APPL1, SDC2, TMEM119, MYEF2, CKB, DVL3, JPH4, EEF1D, BCL6, DPYSL5, ATP1A3, AMER2, PNPLA6, SALL1, PCYT1A, PHF3, BPTF, SHISA7, UBAP2L, HABP4, PRKCD, MAP7, EPS8L2, PRPSAP2, RIF1, PKP4, CCDC73, NAGK, GTF2I, ICE1, ENO1, NRDC, FTH1, TAGLN2, PDE1C, RFTN1, GNB1, UGP2, IRF2BP1, NPY, NES, DISP2, RNF169, GRAMD1A, MYADM, KMT2A, MED26, MAPK3, KAT6A, ITM2C, PPP1CB, AMPD2, ACSL3, PRRC2C, AMPH, SMC5, LARP4B, RNF31, STEAP3, MYT1L, ADAM17, DCUN1D4, TICAM2, CDK18, HPS4, SHROOM4, VSIR, CUX1, DYNC1I1, CABLES1, CLASP2, AJM1, FHIP1B, THOC5, HECTD1, ATL1, PTOV1, CLDN12, CCDC136, DENND5B, SLC24A2, WDR20, NDE1, MADD, CCDC85C, ATR, CDS1, RSRC2, ZNF185, DENND4C, TRA2A, SLC41A3, BCL11A, MAP7D2, GRIN2B, GPS1, NEFH, AKAP5, SPEN, PPP1R7, HINT1, CIC, ZC3H15, RNPC3, VASP, EPHA4, CTPS1, SPN, AMOTL1, TNFAIP3, PKD2, ANKRD27, ANKIB1, SLC7A8, ARHGEF6, TMEM163, MPRIP, SHC1, DTX3L, BABAM1, PRICKLE2, CWC22, FRY, NAP1L4, SRRT, EEF2, CNNM3, CBX4, REPS2, ABLIM2, HIP1R, ENTREP1, CAMKK1, MAP4K4, ERMAP, GMPR2, PHACTR2, HDAC4, UCK1, BRPF1, PALM, DNAJC6, LSP1, CFL1, RPS6KC1, PI4KA, NCOR1, NEK9, DCP1B, ATCAY, DPYSL2, ATXN1L, RAP1GAP, DNPH1, MSN, MIB2, XPO1, STMN4, ZNF219, AKT1S1, HNRNPL, HMG20A, PPP1R9B, CEP170, ZNF318, KLC4, BRSK2, GSTM2, SPNS1, CCDC85A, GPALPP1, DNAJA2, CPEB2, KLHL25, TCOF1, GABBR1, GABPA, PALD1, PKM, ZBTB4, FBXL20, PGM5, TJP2, PEX14, FCHSD2, CYB5R3, SFSWAP, PACS2, PPP1R3D, ARID1A, BRI3BP, TMEM11, ATG9A, NUMB, NFATC2, NOVA2, RBM39, TNS2, CRTC3, PFN2, KIDINS220, C9orf40, EIF4G2, CAMK4, ERBIN, ZFP36L1, PURA, NLGN2, LRWD1, FLNA, GPRIN1, TOP2B, RNPS1, TCP11L1, ERBB3, AKR7A2, LPIN2, USP54, CD2BP2, SCRIB, RALGAPB, WIPI2, PRKACB, WIPF3, IQSEC2, SLC22A17, KCTD16, WDR17, EPN2, ZNF687, DYNC1LI1, LRCH4, UBAC1, SLC25A22, DBN1, ARL3, SVIL, HEATR5B, ARHGAP20, NOLC1, JCAD, SAMD14, PDZD4, LRP1, SMCR8, DCTN2, BCR, PGM3, TPD52, EHD1, CLIP1, DOCK11, DNAJB2, ASTN1, HP1BP3, TBCC, DCLK1, TBC1D10A, RGS6, OPHN1, SLC12A2, GPSM3, SLC30A3, NFIA, PCDH9, BCL9, NGFR, CPEB4, MYO6, CNDP2, KHDRBS1, PNP, ZC3HAV1, INAVA, RALY, BICD2, GP1BA, IL6ST, DOCK7, DDB2, PPP1R18, MICAL2, SLTM, FMNL2, ADGRA1, C1orf226, AP1G1, SYNPO2, TANC2, HSPA12B, RAB31, TKT, ELAC1, RNFT2, RGL1, DLG1, PLA2G4C, SCAF11, DOCK2, DENND1A, H1-4, RAB12, BCAS3, KIF13B, NELFA, SEMA4B, CAP2, KIF1A, TNS1, PAFAH1B2, FAM117B, CACNB4, TCEA1, MAST4, HCN3, PPFIA2, ABL1, CLTA, ARHGEF37, ID2, TMCC3, PIAS1, TPM1, SLC39A11, MTDH, MLLT6, SOS1, PGM2L1, TP53BP1, SMC1A, AFAP1L1, MPDZ, TTYH1, PSMD11, SLC8A2, DMWD, ADD3, P2RX7, SRGAP3, SAMHD1, MAP2K1, SYN3, ANTXR1, TBR1, BAD, RICTOR, UBR3, REEP2, PEX5L, DCLK2, ERMN, CARHSP1, PRR18, XRCC1, NOL9, TPM3, PKN2, IL16, WEE1, HCLS1, PALM3, PDLIM5, FGF12, ARPP21, KLC2, RABEP1, EPB41L1, ERRFI1, FAF1, ITPR1, ATAD2, TRIM2, NIN, CASKIN1, CTTN, BSG, CEP350, PRPF40B, SLC44A2, RPS6KA4, RBM15B, AK5, LIME1, POMT2, SCN2A, PHF2, LMOD1, NRBP2, AGAP2, CD163, SGTA, EIF4ENIF1, CNP, PLEKHA6, GJB1, PLEKHG5, PPP1CA, RPTOR, PRKAA2, NUP160, DCX, ENAH, STK11IP, NSF, BCAR3, ZBTB47, HNRNPA0, TEP1, VAMP3, NCOA1, BCL9L, SKP1, MXRA7, GAPT, ZFYVE27, MAP7D1, MATR3, MYO1F, CLMN, SND1, LASP1, CHIC1, ABI2, SLC44A3, GIT1, GPHN, NSD3, TLN2, MAGI2, VDAC2, MTX3, RHBDF1, PNN, ITPR2, MTSS2, OBSCN, SNCB, CRTC2, PSIP1, ZFYVE19, SLC9A1, BIN1, WDR33, WIZ, AAAS, NELFE, H3-7, HK1, CAMK2G, KCNC1, ELOA, NEDD4, PPIP5K1, MAP1B, WDR47, EIF4H, NBEA, SRCAP, CACTIN, EPB41, CLINT1, KIAA1549L, SH3GLB2, KCTD5, RND2, HSF1, KIAA1217, PGM1, AKT3, CCDC9, GGA3, CC2D1B, RALGAPA1, CCT6A, MON2, LRCH3, TLE3, HECW2, PGK1, STAC2, LRRC7, MAPK8IP1, PROX1, NCOA2, CXorf38, CRMP1, COG5, DOK1, SV2A, EDC4, CHAMP1, PGRMC2, BCLAF3, CYBA, IQSEC3, ARHGAP26, TNRC6B, DNAJB1, SARM1, RBM27, TFPT, MAPK1, MAG, INPP5D, PXN, PAK4, CPLX2, EML1, U2SURP, GLCCI1, CLCN7, UBR5, REPS1, LRP4, WDR7, SMG1, SH2D3C, GRID1, SNTB2, PPRC1, RFX5, RPS6KA3, KBTBD11, RUNX1, PLEKHA2, ARHGAP21, ARHGEF26, AP1M1, OPALIN, EHBP1L1, ELF1, FAM171A1, CDC42EP4, DENND5A, RBM34, CAMSAP3, PSMA5, POLQ, AGFG1, ALAD, SHC2, PEBP1, SIRT2, REEP3, HSPA4L, GAB2, PLLP, CDC42BPB, IFNAR2, DNAJC5, PLEKHA7, CDK9, PRKAB1, LILRB4, PHGDH, AP3D1, DOCK4, LRRFIP2, SP110, RPL23A, PLCB1, RAPGEF2, VPS26B, ERF, PML, NFKB1, FILIP1L, CCNK, CBX5, STXBP5, OSBPL8, AHNAK2, BCKDHA, ADD1, RTN1, VPS13B, SCAF1, USP8, GNAO1, TRIP10, PLEKHA3, PLEKHM3, HUWE1, KIF5C, CCDC97, BORCS6, MAP2K2, APBA2, IRAG1, IRF2BPL, GTF3C1, LCP2, MED19, PROSER2, HOPX, ATF2, CLDN11, DLGAP4, OXSR1, MOBP, PRKDC, GDA, INPP5J, PTPN4, PPP2R5E, FIP1L1, EIF5B, ITPKB, NLGN4X, TANK, ADAR, LMTK3, INPP5F, LRRC8A, PLPP6, NF1, PRKG2, ALDOA, DIDO1, KIF21A, DLGAP1, STIM1, FGD1, RPRD2, ARHGAP36, PEAR1, RIMBP2, LIMA1, NIBAN2, PCIF1, ZNF592, INSYN2B, HMGN1, PPP2R5B, XRN2, ADD2, HLCS, BRSK1, GPRIN3, SPATA2L, CRYGN, DTNB, DLG4, ZNF106, NFIC, NHERF1, ATP1A1, NKD1, RBM8A, KIF1C, PPP2R5C, MAGI1, ARFIP1, BCAS1, GP1BB, HACD3, TRIM56, TPR, BRWD1, CRYAB, BAZ1B, SLK, GABRB3, UBN2, PDHA1, HNRNPA1, SUCO, COL19A1, PLXNB3, SYN1, PDE8A, ABLIM1, ARMC1, GAS7, PPIB, ATF7IP, CAMK2B, PAXX, SNX15, TERF2IP, CEBPD, RBMX, SPATA13, GDAP1L1, CSNK2B, KLHL22, SCRN2, CSDC2, NCKAP5L, MAP3K12, MYRFL, MED1, ACACA, ADAM10, USP20, FASN, GYS1, FOXK1, BMP2K, SH2D5, SNX1, OPTN, KCNAB2, AVEN, STRN4, SPAG1, STXBP1, SOBP, KCTD12, DST, ARHGAP17, CAST, FBXO41, KATNB1, CSPG5, SRCIN1, FMN1, MYO5A, LIMCH1, AXIN1, CASKIN2, PLEKHO2, PCNX3, BAZ2A, TMX1, NOP58, DIS3L2, PDZD8, MDH1, SEC31A, EIF3D, RPS6KA1, EEIG1, ADAMTS13, CARMIL2, MTCL2, VPS11, NONO, MTMR6, ASAP3, APOBR, CBY1, RING1, PRKAR2B, MLF2, PRKAR1A, REXO1, SASH1, PHF6, EPB41L5, ASAP2, CLCC1, SRRM1, ESYT2, DCAF10, HIRIP3, FARP1, SSR3, IRS1, PPFIA1, DPM1, STARD3NL, PPP1R13L, KAZN, CCDC28B, XRCC6, CPNE6, SYAP1, DCAF1, DNAJA4, PPP1R3E, SYT17, RBM26, BLTP3B, SRRM2, SPIRE2, API5, PHB1, PGLS, MVB12B, ACSS2, SLC38A10, PCK2, BAIAP2, USP14, WASHC2C, RTCB, ATP1A2, FKBP3, ABLIM3, INA, FBXO38, C2CD5, MOCS2, WDFY3, ABI1, GFPT2, PALLD, JMY, KDM2B, SON, PTPN7, LIMK1, CAMSAP1, ZMYND8, SLC20A2, ATG16L1, SAP130, S100A13, RPS6, ZGRF1, OXR1, GOLGA5, DSN1, STAG2, CKMT1A, SIK2, PALMD, SIPA1, LPAR1, TPPP, NEXN, PRKCG, LMNA, RAP1GAP2, CAMK2A, GPM6A, SMARCA2, PACSIN1, SH3BP4, PLEKHM2, MAPK4, NCKIPSD, HSPA12A, SLC12A5, CAT, SMARCC1, LSAMP, RAB7A, CEP112, TBC1D9, NEFL, EHBP1, MALRD1, PRCC, TRIM33, TRIM47, IQSEC1, STAT3, MARK1, DLG2, STX1B, RPS7, FRS2, DMTN, ROCK2, EPS15, NDRG3, PRR7, OSBPL7, PSMB6, ALKBH5, SPEG, SYNJ1, INTS1, CNR1, MTMR1, PSMF1, LLGL1, SCAPER, TBC1D1, NUP35, GNG2, CRK, CNKSR2, GOLGA4, AFDN, HSP90AA1, CYBRD1, NEBL, RIPOR1, SNX12, NDRG4, PHIP, IFT43, CENPA, BCL2L12, TOM1, TTBK1, CEP170B, PHAF1, TRRAP, C2CD2L, TNC, APC2, TLK1, SRI, VAPA, PSMD2, BNIP3L, ANKFN1, SCFD1, TFAP4, HMGCS1, NEK4, SPHK2, CD44, UVRAG, GRIP1, LYAR, PRRT2, MAP3K1, HTR2A, MAP3K4, GPR37L1, ATG4C, PABIR2, NCAM2, CRIP2, BBX, IFITM10, MBOAT2, AKT2, ANKRD28, EVI2B, EXOC2, PNPLA7, PDE4B, UNKL, KLC1, RNF19A, DLL3, LBR, TMEM131, STK24, SGSM1, DLGAP2, CDKN1B, HDGF, JPH2, EMD, GNAQ, CLMB, FXYD1, BSCL2, ZC3H11A, PDE7A, SRSF1, SNX2, MAPT, ANAPC1, KSR2, ATP2B1, ABL2, PLEKHG3, SKIC2, ATP6V1B2, ARFGAP1, NEO1, VIM, ATP11A, SMC3, LARP1, TRIM3, GATAD2A, HCN2, SMARCC2, ATP5F1B, UNC80, ATRX, CBX3, CCNT2, STMN2, WASF2, PRP4K, KIAA1671, FAM131B, ATG2A, HYCC2, FKBP15, PPFIBP2, RBM33, THRAP3, CEP128, MPLKIP, CDC50A, CRACD, RAPGEF5, SLC16A1, SH3BP1, H1-5, CPSF7, SYP, NDRG1, INPP5E, RGS14, PRUNE2, PITPNM3, C1orf21, PRKAG2, FLNB, DENND4A, NUCLEOLIN, MAP6, EML3, CPNE5, CLVS1, MAST1, FRMD4A, ZFYVE26, EFNB2, FZD10, PPP4R3A, PCDH7, SRSF11, AAK1, PBXIP1, SAFB, CFAP97, PCSK1N, TIAM1, SHANK1, ATP1B1, GAB3, GAP43, ZC3H18, POLR1F, NEURL4, TBC1D17, GFAP, MTCL3, BRD8, SYK, BAG3, MTCL1, LNP1, SHTN1, KLHL36, DNAJB6, CDR2L, ZSWIM8, NCDN, EFS, ZYX, MAP1S, SIPA1L2, KANK3, TAB3, HNRNPA2B1, PPM1J, KMT2B, CARMIL1, KIAA0513, CBX1, FADD, SMPD4, CYS1, SNPH, PNPO, RNF220, RGS7, ULK1, MDC1, ADGRB1, TALDO1, CDK5R2, TPD52L1, ARHGAP1, PTBP2, MICALL2, PI4KB, NLGN3, FAM53C, TWF1, MYLK, MAP2K7, TENM4, H1-2, SNIP1, CDK7, ANKRD13D, ATG2B, WDR26, CANX, REEP1, TCF20, DENND6A, HERC2, MAP3K3, OCIAD1, PGAM1, PDS5B, WDR4, TRPS1, HSPB8, PRKD2, TTLL12, LMO7, SH3BP2, KIF5B, CDH18, HNRNPU, RBM12B, RHBDF2, GPN1, DNMT1, PTDSS2, ATP13A1, RIPK3, FHOD3, CDK10, CAMKK2, HDAC1, ANK2, CHGB, CUL3, PRKD1, CTNNA2, SPATA2, WAC, PPP1R14C, PRKACA, TLN1, LGALSL, KSR1, PRPSAP1, CASC3, APC, ZC3H13, MAPKAP1, PLCD1, SPECC1, CSRP1, DENND3, MTCH1, ABR, TBC1D4, SYN2, ZNF609, IQCE, PAPOLG, PHACTR3, CHCHD6, YLPM1, PLA2G4A, LUZP1, S1PR1, NPM1, RPH3A, GJA1, EPS8, TRAF3IP3, ADCYAP1R1, HSD17B4, LMCD1, SH3RF1, SPTBN1, PDXDC1, ARNT, PSD, NIBAN1, ATAD1, RNF34, CLIP2, PLEKHO1, DES, CBFB, MEF2A, SH3RF3, H1-10, MCM2, SRSF2, RASGRF1, SOWAHC, SZT2, STK10, WDR44, TNRC18, DNM3, USP42, EIF3A, AP2M1, VCP, PPP1R12C, CTDSPL2, PURB, PLXDC2, DIP2C, C11orf96, PAM, CHP1, GABBR2, RASAL2, NCK1, USP5, TOGARAM1, SPTBN2, RAB18, SLC38A3, PACSIN3, EFNB3, ATXN1, RIMS1, SELENBP1, SLC35H1, SRGAP2, RAPGEF1, SALL2, RBM5, CDS2, NELFB, ATAT1, GNL1, AHNAK, DDA1, CBX8, SV2B, SELPLG, P2RY1, ETV6, SUMO1, PRRC2A, MBP, DYNC1H1, ARHGEF10L, LEO1, ARPP19, GLUL, PPM1E, ASAP1, GPSM1, KCNH2, ARHGEF7, SRSF9, BIN2, DACT3, RPL19, LRRFIP1, PAK2, GJC2, MAP6D1, ZDHHC5, JPH1, IRS2, TEX2, ENSA, HSPB1, MEF2D, CMTM4, LPIN1, SEC16A, ADAMTSL1, SPP1, TAF12, BRF1, RPS3, SHISA9, AQP4, STBD1, NDUFV3, EFHD2, SLC4A4, CEP135, GPATCH8, PPP1R14A, STIM2, FAM193A, SSH3, ZFC3H1, ROBO1, PLEC, TSC22D4, VIRMA, GABRB2, PIEZO1, ARHGEF17, TMX4, NACAD, PTPRZ1, PRKG1, SENP2, PCDH15, LRPAP1, PIK3R1, GPI, PJA1, KANK2, NSD2, CDK12, ATP6AP1, PRKCB, PTPN14, PLXNB1, ADAM9, SCAMP3, ARHGDIA, ARPC1A, ATL3, SMPD3, WNK1, CUL9, ATP2A2, RECQL5, GSS, SF3B2, SH3KBP1, PDCD4, LRFN2, FAM171B, SLC4A8, TTYH2, DSP, GLYR1, FAM110B, HSPA4, PPFIA3, ARHGAP24, FYN, CGNL1, DDX17, ASPM, IK, FRMD5, MAST3, PUM2, DMAP1, PDE7B, CSTF2, CIAPIN1, OSBPL11, MCM3AP, KIF2A, GRIN2A, PRKCI, STMN3, RB1CC1, MEX3C, SLC33A1, CMPK1, CACNA1E, RBM17, ENO2, PRR12, FLNC, IMPDH2, SIK3, SAXO6, RIMS2, PLEK, JUP, STMN1, KCNA2, CBS, EDNRB, TMEM179, CLN3, PGRMC1, TRAPPC10, RBM14, ZNF608, BMPR2, ACIN1, PLEKHF2, SMAP2, KANK1, ARFGAP2, JMJD1C, EVL, ANK3, SYNM, NMT1, PACS1, FZD3, ROGDI, CC2D1A, CCDC6, CHL1, MYH10, TGFB1I1, CCDC86, RBBP5, KANSL3, SCG2, TPD52L2, NGEF, MYO10, SGIP1, PLEKHA1, MPST, MBD1, DHX9, CYP2U1, PIK3C2A, TSC22D1, SLC6A17, IGFBP5, RIPK1, ETFA, S100A9, GPR158, CBL, C1orf198, PPHLN1, MAGED2, DEPDC5, RMDN2, PHF14, EIF2AK4, UBXN1, ZNF316, KCNK10, HTATSF1, SLC66A2, SYNE1, SPARCL1, KMT2C, MTPN, TRIO, PLEKHA4, DMXL1, ARVCF, BUD13, GAPDH, MAT2B, PPFIA4, MCRIP1, ATP6V0C, DROSHA, TMEM94, HELB, RPGR, AMOTL2, CTNNA3, CPSF1, KCNA3, TAGLN3, STOM, SH2B2, NFIX, TMEM40, EPG5, RSF1, VPS52, SLAIN1, STX7, TBC1D10B, PLCH2, ZC3H4, SLC25A11, ARHGAP12, ITGB4, PRAM1, PAG1, UFL1, KCNQ2, GNAS, PI4K2A, ITGA4, PABIR1, MTFR1L, EIF4B, SQSTM1, CDK17, PLCL1, PPP1R3G, TRIP11, TBKBP1, KIF1B, PIP4P2, BCL3, ANXA1, SLC43A2, PCLO, PHACTR1, DAAM2, ARHGAP30, LCP1, FBXL19, RANBP2, THOC2, PTPDC1, MPP3, TPI1, MAVS, EIF4EBP1, RASGRF2, PPIL4, CAD, ZNRF2, PPP1R1B, TAOK1, SEC22B
Column: mmc4.xlsx-phosphosite_abundance_results-Unnamed_4
Caption: Data S3. Phosphosite abundance across samples, related to Figure 4

Paper: PMC9873829
